Gene lists read by software from the paper's tables and supplementary files (Rummagene). Names were converted to human gene symbols, whatever the organism studied; row order is not kept.

Genes (7): CD34 CDH5 COL1A1 EMCN FBXW7 LYVE1 SEMA3G
Column: 41467_2026_77298_MOESM1_ESM.pdf-0-Name

Paper: PMC13631353
